Paper: PMC9292413 (part 1 of 2)
Source: Rummagene, which extracts columns of genes from supplementary tables. Genes are given as human symbols even where the study used another organism, and not in the table's order.

Column: FSB2-35-0-s005.xlsx-APMScutoff-Gene_names
Caption: with subunits of the CTLH complex and 76 novel interactors (Figure 3A,B, Supplemental File **S4**)  Data S4  Click here for additional data file
Genes (87): ALDH9A1, ALDOA, ALYREF, APOD, ARF4, ARG1, ARMC8, CAT, CEP97, CKAP4, CST6, CTNND1, DDX5, DECR1, DSC1, DSC3, DSG1, ENO1, ERH, FABP5, GGH, GID4, GID8, GLUL, GSE1, GSTP1, HDAC1, HDAC2, HMG20A, HMG20B, HNRNPA2B1, HSPA5, HSPA8, HSPA9, HSPD1, JUP, KDM1A, LDHA, LGALS3, MAEA, MAP4, MARK2, MKLN1, NCCRP1, NUCLEOLIN, PAICS, PARK7, PKM, PKP1, POF1B, PRDX1, PRDX2, PSMA6, QSOX1, RANBP10, RANBP9, RCOR1, RCOR3, RMND5A, RPL12, RPL13, RPL18A, RPL22, RPL23A, RPL28, RPL7A, RPL8, RPS11, RPS2, RPS25, RPS3, RUVBL2, SBSN, SDCBP, SERPINA12, SERPINB7, SNRPF, SSBP1, TGM3, TNKS, TRIM21, USP7, WDCP, WDR26, YPEL5, YWHAB, ZNRD2

Column: FSB2-35-0-s005.xlsx-APMScutoff-G_conversion
Caption: with subunits of the CTLH complex and 76 novel interactors (Figure 3A,B, Supplemental File **S4**)  Data S4  Click here for additional data file
Genes (97): ALDH9A1, ALDOA, ALYREF, ANXA2, APOD, ARF4, ARG1, ARMC8, CAT, CEP97, CKAP4, CST6, CTNND1, DDX5, DECR1, DSC1, DSC3, DSG1, ENO1, ERH, FABP5, GGH, GID4, GID8, GLUL, GSE1, GSTP1, H2AZ2, HDAC1, HDAC2, HMG20A, HMG20B, HNRNPA1, HNRNPA2B1, HSPA1A, HSPA5, HSPA6, HSPA8, HSPA9, HSPD1, IGLL5, JUP, KDM1A, LDHA, LGALS3, MAEA, MAP4, MARK2, MKLN1, NCCRP1, NME1, NUCLEOLIN, PAICS, PARK7, PKM, PKP1, POF1B, PRDX1, PRDX2, PSMA6, QSOX1, RANBP10, RANBP9, RCOR1, RCOR3, RMND5A, RPL12, RPL13, RPL18A, RPL22, RPL23A, RPL28, RPL7A, RPL8, RPS11, RPS2, RPS25, RPS3, RPS4X, RUVBL2, SBSN, SDCBP, SERPINA12, SERPINB7, SNRPF, SSBP1, TGM3, TNKS, TRIM21, TUBA1C, UBC, USP7, WDCP, WDR26, YPEL5, YWHAB, ZNRD2

Column: FSB2-35-0-s001.xlsx-DatasetEV5_RanBPM-diGLY-Gene_names
Caption: ubiquitin sites, with 5232 used for downstream analysis after filtering (Figure S2, Supplemental File **S3**)  Data S3  Click here for additional data file
Genes (1929): AAAS, AACS, AARS1, AARSD1, AATF, ABCB6, ABCC1, ABCC3, ABCC4, ABCD1, ABCD3, ABCE1, ABCF2, ABHD2, ACACA, ACKR3, ACLY, ACO1, ACOX3, ACP2, ACSL3, ACSL4, ACSL5, ACTBL2, ACTG1, ACTL6A, ACTR1A, ACTR2, ACTR3, ACY1, ADAM15, ADAM9, ADCY7, ADCY9, ADH5, ADI1, ADRM1, ADSL, ADSS2, AFG2A, AFG2B, AHCTF1, AHCY, AHI1, AHNAK, AHR, AIMP2, AK2, AKIP1, AKR1B1, AKR1C2, AKR1C3, ALAS1, ALDH1A3, ALDH3A1, ALDH3A2, ALDOA, ALG1, ALG3, ALG8, ALMS1, AMBRA1, AMIGO2, AMMECR1L, AMOTL2, ANAPC1, ANAPC2, ANAPC5, ANAPC7, ANGEL2, ANKFY1, ANKH, ANKRD17, ANKRD39, ANKRD52, ANO10, ANP32E, ANTXR1, ANTXR2, ANXA1, ANXA2, ANXA3, ANXA5, ANXA6, AOX1, AP1S1, AP2B1, AP2M1, AP2S1, AP3S1, AP4B1, AP4M1, AP5B1, AP5Z1, APEH, APLP2, APOL2, APP, APRT, AQR, AR, ARAP3, ARF4, ARFGAP1, ARHGAP1, ARHGAP23, ARHGDIA, ARHGEF40, ARIH1, ARL14EP, ARL15, ARL6IP1, ARL8A, ARL8B, ARMC6, ARMC9, ARMCX5, ARPC1B, ARPC2, ARPC3, ARPC4, ARPC5, ARPC5L, ASCC1, ASCC3, ASF1B, ASL, ASNS, ASPM, ASXL1, ASXL2, ATAD1, ATF4, ATG101, ATG9A, ATIC, ATL2, ATP13A1, ATP13A3, ATP1A1, ATP1B1, ATP1B3, ATP2A2, ATP2C1, ATP5F1A, ATP5F1B, ATP5PB, ATP6AP1, ATP6AP2, ATP6V0D1, ATP6V1A, ATP6V1E1, ATP6V1F, ATP6V1H, ATR, ATRX, ATXN10, ATXN3, AUP1, AURKA, AURKB, AXL, B4GALT1, B4GAT1, BABAM2, BAG2, BAIAP2L1, BASP1, BBS2, BBS4, BCAP31, BCAT1, BCAT2, BCCIP, BCOR, BCS1L, BEGAIN, BET1, BFAR, BGN, BHLHE40, BIRC2, BIRC5, BIRC6, BLMH, BLZF1, BMPR1A, BNC2, BRAP, BRAT1, BRCC3, BRF2, BRIP1, BRMS1, BSG, BST2, BTBD1, BTBD3, BUB3, BYSL, BZW1, C1GALT1C1, C5orf15, C5orf22, CA12, CACYBP, CAD, CALM3, CALR, CALU, CAPN1, CAPN15, CAPN2, CAPN7, CAPZB, CARD6, CARM1, CASP6, CASP8, CAV1, CAVIN1, CAVIN3, CBR1, CBS, CC2D2A, CCDC14, CCDC50, CCDC60, CCDC7, CCDC88A, CCDC90B, CCNB1, CCNB2, CCND1, CCNH, CCPG1, CCT2, CCT3, CCT4, CCT5, CCT6A, CCT7, CCT8, CD151, CD320, CD44, CD46, CD59, CD63, CD9, CDA, CDC16, CDC20, CDC23, CDC25B, CDC25C, CDC27, CDC34, CDC42BPB, CDC45, CDC50A, CDC6, CDC73, CDCA7L, CDH2, CDIP1, CDK1, CDK11B, CDK2, CDK5, CDK5RAP1, CDK5RAP2, CDK5RAP3, CDK6, CDK7, CDK9, CDKN1A, CENPF, CENPN, CEP131, CEP164, CEP295, CEP55, CERCAM, CERS2, CFL1, CHCHD3, CHD8, CHIC1, CHID1, CHMP1A, CHRNA5, CHTF18, CIB1, CIP2A, CKB, CKS2, CLCC1, CLDN1, CLINT1, CLK3, CLPTM1, CLPTM1L, CLTC, CMIP, CMKLR2, CNDP2, CNNM3, CNOT1, CNOT10, CNOT7, CNOT8, CNP, CNTNAP1, CNTROB, COG2, COG4, COG8, COIL, COL5A1, COL6A3, COMMD3, COMMD4, COMT, COPA, COPB1, COPE, COPS2, COPS3, COPS5, COPS6, COPS7A, COPZ1, COX6B1, COXFA4, CPLANE1, CPNE1, CPNE8, CPS1, CPSF1, CPSF2, CPSF3, CPT1A, CREB3, CRIM1, CROCC, CRTAP, CRY1, CSDE1, CSNK1A1, CSRP1, CSTPP1, CTDP1, CTNNA1, CTNNA2, CTNNA3, CTNNB1, CTNND1, CTPS1, CTSL, CTXN1, CUL4A, CUL5, CXCR4, CYB561, CYBA, CYC1, CYFIP1, CYP1B1, CYP51A1, CYRIB, DAD1, DALRD3, DAPK3, DAXX, DAZAP2, DCAF10, DCAF13, DCAF7, DCAKD, DCTN1, DCTN3, DCTN4, DCTN5, DCTN6, DCTPP1, DCUN1D1, DCUN1D5, DDB1, DDB2, DDI2, DDIT4, DDOST, DDX1, DDX20, DDX3X, DDX49, DDX5, DDX6, DEGS1, DENND3, DESI1, DHCR24, DHCR7, DHDDS, DHFR, DHPS, DHX15, DHX32, DHX33, DHX36, DHX40, DHX9, DIO2, DIP2B, DKC1, DMRTA1, DNA2, DNAAF5, DNAJA1, DNAJB2, DNAJB4, DNAJB6, DNAJC11, DNAJC13, DNAJC5, DNMT1, DNTTIP1, DNTTIP2, DOCK11, DOCK5, DPH1, DPH2, DPH6, DPM1, DPP3, DPP7, DPP8, DPP9, DPYD, DROSHA, DSEL, DSN1, DSP, DSTN, DTL, DTX3L, DUS2, DUS3L, DUSP1, DUSP14, DUSP2, DVL2, DYNC1H1, DYNLL1, ECD, ECPAS, ECT2, EEA1, EED, EEF1G, EEF2, EFEMP1, EFTUD2, EGFR, EHD2, EHD4, EIF1, EIF2AK1, EIF2B3, EIF2B4, EIF2S1, EIF2S3, EIF3A, EIF3B, EIF3D, EIF3E, EIF3F, EIF3H, EIF3I, EIF3K, EIF3L, EIF3M, EIF4A1, EIF4A3, EIF4G2, EIF5B, ELAC2, ELAVL1, ELF2, ELK3, ELOC, ELOVL1, ELP1, ELP2, ELP6, EMB, EMC3, EMC4, EMC7, EMC8, EMD, EML3, EMSY, ENC1, ENDOG, ENO1, ENO3, ENTR1, EPG5, EPHA2, EPHA7, EPHX1, EPN1, EPN2, EPPK1, EPS15, EPS15L1, ERBIN, ERCC2, ERF, ERGIC1, ERGIC2, ERGIC3, ERMP1, ERP29, ESD, ESPL1, ESYT1, ETFA, ETS1, ETS2, EVA1A, EXOC4, EXOC6, EXOC8, EXOSC10, EXOSC2, EXOSC3, EXT2, EYA4, EZR, F11, F3, FADS1, FADS3, FAM234A, FANCA, FANCD2, FANCG, FANCI, FAR1, FARSA, FAS, FASN, FASTKD4, FBL, FBN1, FBN2, FBRS, FBXL18, FBXL3, FBXL4, FBXL5, FBXL6, FBXO3, FBXO32, FBXO7, FBXW5, FBXW9, FDFT1, FDPS, FEN1, FERMT2, FIBP, FLII, FLNA, FLOT1, FLVCR1, FNDC3B, FNTB, FOCAD, FOLR1, FPGS, FRAS1, FSCN1, FTSJ1, FUBP3, FUNDC1, FZD2, G6PD, GADD45A, GALE, GALK2, GALNT2, GALNT7, GANAB, GAPDH, GAPVD1, GART, GBE1, GBF1, GCLM, GCN1, GDAP2, GDI1, GDI2, GEMIN4, GEMIN5, GFPT2, GFUS, GGCX, GHITM, GINM1, GJA1, GLA, GLE1, GLIPR1, GLUL, GLYR1, GMDS, GMPPA, GNA11, GNAI2, GNAS, GNB1, GNB1L, GNB2, GNB4, GNB5, GNE, GNG11, GNG12, GNL3L, GNPAT, GOLGA7, GOPC, GPAA1, GPI, GPR107, GPRASP3, GPRC5A, GPSM2, GPX8, GRB10, GRHPR, GRIPAP1, GRSF1, GSR, GSS, GSTM3, GSTP1, GTF2H3, GTF2I, GTF2IRD1, GTF3C1, GTF3C3, GTF3C4, GTF3C5, GTPBP10, GTPBP4, GUCD1, GYS1, H1-2, H4C1, HADHA, HARS1, HAT1, HAUS4, HAUS5, HAUS6, HAUS7, HAX1, HBP1, HBS1L, HDAC1, HDAC2, HDAC6, HDAC8, HEATR1, HECTD1, HECTD3, HEG1, HELLS, HERC3, HERC4, HGS, HIF1A, HIKESHI, HINT1, HJURP, HK2, HLA-A, HLA-B, HLA-C, HLA-E, HM13, HMCES, HMGCR, HMGCS1, HMOX1, HNRNPA0, HNRNPA1, HNRNPA2B1, HNRNPC, HNRNPF, HNRNPH1, HNRNPH2, HNRNPH3, HNRNPK, HNRNPM, HNRNPU, HOXC10, HPF1, HPRT1, HPS3, HPS6, HROB, HSP90AA1, HSP90AB1, HSP90B1, HSPA4, HSPA4L, HSPA5, HSPA6, HSPA8, HSPB1, HSPD1, HTATIP2, HTRA2, HTT, HUWE1, HYI, IARS2, ID3, IDI1, IER2, IER3IP1, IFFO2, IFRD1, IFT25, IFT56, IGF1R, IGF2BP3, IGFBP7, IKBIP, IL32, IL7R, ILF2, ILF3, ILK, IMP3, IMPDH1, IMPDH2, INF2, INTS1, INTS13, INTS7, INTS9, IPO11, IPO4, IPO5, IPO7, IPO8, IQGAP3, IRAK1, IREB2, ITCH, ITGA11, ITGA5, ITGA6, ITGAL, ITGAV, ITGB1, ITGB8, ITM2B, ITM2C, ITPRID2, ITPRIP, JAG1, JKAMP, JMJD4, JMJD6, JOSD1, JRK, JUP, KANK2, KAT5, KBTBD4, KCNK1, KCNN4, KCTD3, KCTD9, KDM1A, KDM2A, KDM5A, KDM5B, KEAP1, KIAA1217, KIAA1586, KIF11, KIF14, KIF20A, KIF23, KIF24, KLHL11, KLHL13, KLHL21, KLHL25, KLHL26, KLHL9, KMT5A, KNL1, KNTC1, KPNA1, KPNA2, KPNA6, KRT18, KYNU, L1CAM, L3HYPDH, LAMB1, LAMB3, LAMC1, LAMTOR1, LANCL1, LAPTM4A, LARS1, LAS1L, LCLAT1, LCMT2, LDHA, LDHB, LGALS3BP, LLGL1, LMBRD2, LMF2, LMNA, LMNB1, LPCAT1, LPCAT2, LPGAT1, LPL, LRIF1, LRP8, LRR1, LRRC42, LRRC58, LSS, LTA4H, LTAP1, LTN1, LY6K, LYN, LYPLA2, LZTR1, MAD2L1, MAD2L1BP, MAEA, MAGEA1, MAGEA6, MAGED1, MAGED2, MAP1B, MAP1S, MAP2K2, MAP2K3, MAP3K14, MAP3K6, MAPK14, MAPRE2, MARCHF6, MARCKS, MAT2A, MATCAP2, MATR3, MBOAT7, MCAM, MCL1, MCM2, MCM3, MCM3AP, MCM4, MCM5, MCM7, MCM8, MCMBP, MCRS1, MDH1, MDN1, ME1, MED10, MED12, MED14, MED16, MED17, MED21, MED23, MED24, MED27, MELK, MEMO1, MET, METAP1, METTL13, METTL2B, METTL3, METTL6, MFAP1, MFN2, MGRN1, MGST1, MICA, MICB, MINDY2, MISP, MKI67, MMS22L, MNS1, MOAP1, MOCOS, MORC3, MPDU1, MPRIP, MPST, MPZL1, MRE11, MRPS2, MRTO4, MSH2, MSH6, MSI2, MSMO1, MSN, MSTO1, MTAP, MTCH2, MTCL2, MTHFD1, MTHFS, MTMR14, MTMR6, MTMR8, MTO1, MTPAP, MTR, MTREX, MTX1, MXD4, MYBBP1A, MYC, MYG1, MYH15, MYH9, MYL11, MYL6, MYL9, MYO10, MYO19, MYO1B, MYO1C, MYO1E, MYOF, NAA10, NAA15, NAA25, NAA38, NAB1, NADK2, NAGLU, NAMPT, NANS, NAP1L1, NAP1L4, NAPRT, NARS1, NASP, NBEAL2, NBR1, NCAPD2, NCAPG, NCAPG2, NCLN, NCOA4, NCOR1, NCSTN, NDC1, NDC80, NDFIP1, NDFIP2, NDUFA11, NDUFA13, NDUFA6, NDUFA8, NDUFA9, NDUFB10, NDUFB8, NDUFC2, NDUFS3, NDUFS5, NECAB3, NEDD4L, NEDD8, NEGR1, NEIL3, NEK2, NEK6, NELFB, NELFCD, NEU3, NF2, NFKB2, NFS1, NFYC, NGDN, NGEF, NHERF1, NIBAN2, NLE1, NLN, NNMT, NOAZFP, NOC2L, NOL11, NOL6, NONO, NOP56, NOP58, NOP9, NOTCH2, NOTCH3, NPC1, NPHP4, NPLOC4, NPM1, NPR3, NPRL3, NPTN, NQO1, NR1D1, NR2F6, NR3C1, NRAS, NRDC, NRM, NSFL1C, NSMCE2, NSUN2, NSUN5, NSUN6, NT5DC2, NTMT1, NUBP2, NUDC, NUDCD2, NUDT1, NUDT21, NUDT5, NUF2, NUP107, NUP133, NUP155, NUP160, NUP188, NUP205, NUP210, NUP214, NUP37, NUP54, NUP85, NUP88, NUP93, ODR4, OFD1, OGA, OGFOD1, OGFR, OGG1, OGT, OLFM1, ORC3, ORC5, OSER1, OSMR, OSTC, OSTM1, OTUB1, OTUD1, OTUD5, OTULINL, P3H4, P4HA2, P4HB, PAFAH1B1, PAICS, PAM, PANK4, PAPPA, PARPBP, PBK, PBRM1, PCBP1, PCDH12, PCID2, PCM1, PCMT1, PCNA, PCNX3, PCYT1A, PDCD2, PDCD6, PDCD6IP, PDE2A, PDE3A, PDE3B, PDE4D, PDE4DIP, PDE8B, PDHA1, PDIA6, PDLIM7, PDXK, PEDS1, PEG10, PELO, PEPD, PEX3, PEX6, PFAS, PFKFB3, PFKM, PFKP, PFN1, PGAM1, PGBD2, PGD, PGK1, PGM3, PHB1, PHGDH, PI4K2A, PI4KA, PIAS1, PIAS3, PIAS4, PIBF1, PICALM, PIEZO1, PIEZO2, PIGG, PIGK, PIGN, PIGO, PIGT, PIGU, PIK3C2A, PIP5K1A, PIP5K1C, PKM, PKN3, PLA2G4A, PLAA, PLAAT3, PLCL1, PLCXD1, PLD2, PLD3, PLEC, PLEK2, PLEKHA2, PLEKHG4, PLEKHH3, PLEKHM1, PLK1, PLK2, PLOD2, PLOD3, PLRG1, PLS3, PLSCR3, PLXDC2, PLXNB2, PM20D2, PMF1, PML, PMPCA, PMVK, PNMA1, PNP, PODXL, POFUT4, POLA2, POLD1, POLD2, POLR1A, POLR1B, POLR1C, POLR1E, POLR2A, POLR2B, POLR2C, POLR2G, POLR2H, POLR2L, POLR3C, POMK, POMP, POMT1, PPAT, PPIA, PPID, PPIH, PPP1CA, PPP1CB, PPP1CC, PPP1R13L, PPP1R21, PPP1R7, PPP2CA, PPP2CB, PPP2R1A, PPP3CA, PPP4C, PPP6C, PPP6R1, PPP6R3, PPT1, PRAME, PRC1, PRCP, PRDX1, PRDX6, PRIM2, PRKAA1, PRKAG1, PRKAR1A, PRKCA, PRKDC, PRMT1, PRMT2IP, PRMT5, PRPF6, PRPF8, PRPH2, PRR11, PRSS21, PSAP, PSAT1, PSMA1, PSMA2, PSMA4, PSMA5, PSMA6, PSMA7, PSMB1, PSMB2, PSMB3, PSMB4, PSMB5, PSMB6, PSMB7, PSMC1, PSMC2, PSMC3, PSMC4, PSMC5, PSMC6, PSMD1, PSMD11, PSMD12, PSMD14, PSMD2, PSMD3, PSMD4, PSMD5, PSMD6, PSMD7, PSMD8, PSMG1, PTBP1, PTDSS1, PTGES2, PTGES3, PTGR1, PTOV1, PTPN23, PTPN3, PTPRF, PTPRK, PTS, PTTG1IP, PUF60, PXDN, PYGL, QNG1, QPRT, QRICH1, QTRT1, RAB14, RAB1B, RAB23, RAB3GAP2, RAB5C, RAB7A, RABEPK, RABGEF1, RABGGTB, RACGAP1, RACK1, RAD18, RAD21, RAD23A, RAD23B, RAD51C, RAN, RANBP6, RANGAP1, RAP2B, RARS1, RBBP4, RBBP7, RBM14, RBM39, RBM4, RBMX, RCC2, RCL1, RCN2, RDH11, RECQL4, REXO2, RFC2, RFC3, RFC5, RFT1, RFWD3, RGP1, RHBDD2, RHEB, RHOA, RHOBTB3, RHOT2, RICTOR, RIMKLB, RIN1, RIN2, RINT1, RIOK2, RIOK3, RIOX1, RIPK4, RNASEH2A, RNASEH2C, RNF126, RNF13, RNF145, RNF149, RNF167, RNF169, RNF185, RNF213, RNF216, RNF25, RNF31, RNF5, RNGTT, RNH1, RNPEP, RO60, RPA1, RPAP1, RPL10, RPL10A, RPL11, RPL13A, RPL14, RPL15, RPL17, RPL18, RPL18A, RPL19, RPL21, RPL23, RPL23A, RPL24, RPL26, RPL27, RPL27A, RPL28, RPL29, RPL3, RPL30, RPL31, RPL35, RPL35A, RPL37, RPL37A, RPL38, RPL4, RPL5, RPL6, RPL7, RPL7A, RPL8, RPL9, RPLP0, RPLP2, RPN1, RPN2, RPS11, RPS12, RPS13, RPS15A, RPS16, RPS17, RPS18, RPS19, RPS2, RPS20, RPS21, RPS23, RPS24, RPS25, RPS27, RPS27A, RPS3, RPS3A, RPS4X, RPS5, RPS6, RPS7, RPS8, RPS9, RPSA, RPTOR, RPUSD1, RRM1, RRM2, RRP12, RSU1, RTCB, RTEL1, RTRAF, RTTN, RUNDC1, RUSF1, RUVBL2, S100A10, S100A11, S100A13, S100A6, S1PR3, SAAL1, SAC3D1, SACK1D, SACK1H, SAE1, SAMHD1, SAMM50, SARAF, SC5D, SCAMP1, SCAMP3, SCAMP4, SCARA3, SCARB1, SCD, SCRIB, SCRN2, SDC2, SDCBP, SDHA, SEC11A, SEC13, SEC14L1, SEC22B, SEC23A, SEC23B, SEC24C, SEC31A, SEC61A1, SEC62, SEC63, SELENOO, SENP3, SERBP1, SERINC1, SERINC3, SERPINB5, SERPINB6, SERPINH1, SET, SETX, SF3A3, SF3B1, SF3B5, SFPQ, SGCB, SGK1, SGTA, SH3GL1, SH3RF2, SHCBP1, SHMT1, SHMT2, SIK1, SIK2, SIK3, SKIC2, SKIC3, SKP2, SLC12A2, SLC12A4, SLC12A7, SLC15A4, SLC16A1, SLC16A3, SLC16A7, SLC18B1, SLC19A1, SLC1A5, SLC20A1, SLC22A5, SLC25A5, SLC26A11, SLC27A3, SLC27A4, SLC29A1, SLC2A1, SLC30A1, SLC33A1, SLC35F5, SLC38A1, SLC38A10, SLC38A12, SLC38A2, SLC38A5, SLC39A10, SLC39A14, SLC39A6, SLC3A2, SLC43A3, SLC46A1, SLC4A2, SLC4A7, SLC5A3, SLC5A6, SLC6A6, SLC6A8, SLC75A1, SLC7A1, SLC7A11, SLC7A2, SLC7A5, SLCO4A1, SLFN5, SLX9, SMARCB1, SMARCD1, SMARCD2, SMC1A, SMC2, SMC4, SMCR8, SMG7, SMG8, SMPD1, SMPD4, SMU1, SNAP23, SNAPC3, SND1, SNF8, SNRNP200, SNRNP40, SNRPB2, SNRPE, SNU13, SNW1, SNX14, SNX2, SNX3, SNX8, SNX9, SOAT1, SON, SORD, SPART, SPATS2L, SPCS1, SPCS2, SPCS3, SPECC1, SPG11, SPRTN, SPSB1, SPTAN1, SPTBN1, SPTLC1, SQSTM1, SRD5A1, SREBF2, SRM, SRP14, SRPRB, SSR2, SSR3, SSR4, SSX2IP, ST6GALNAC4, ST8SIA1, STAM, STAM2, STARD13, STARD3NL, STAT1, STAT2, STAT6, STAU2, STC2, STEAP3, STK38, STK38L, STT3A, STX12, STXBP3, STXBP4, SUB1, SUGP1, SUMO1, SUMO2, SUMO3, SUN1, SUN2, SUPT3H, SURF4, SUV39H1, SYNJ2, SYNM, SYS1, TAF4B, TAF6, TAF6L, TAF9B, TAGLN, TALDO1, TANK, TAP2, TARDBP, TARS1, TBC1D15, TBC1D19, TBC1D2, TBCD, TBK1, TBL3, TCAF1, TCEAL9, TCIRG1, TCP1, TDP2, TDRD9, TEDC1, TELO2, TENT2, TENT4A, TENT5A, TFIP11, TFPI, TFRC, TGFB1, TGFBI, TGFBR1, TGM2, THADA, THOC2, THOC3, THOC6, TIFA, TIMM50, TIMP1, TIPRL, TK1, TKT, TLE5, TM7SF3, TM9SF3, TMBIM6, TMCO1, TMED2, TMED3, TMED5, TMED7, TMED9, TMEM106B, TMEM127, TMEM132A, TMEM165, TMEM18, TMEM184C, TMEM209, TMEM230, TMEM248, TMEM259, TMEM39A, TMEM41B, TMEM43, TMEM45A, TMEM50A, TMEM59, TMEM87A, TMOD3, TMPO, TMSB4X, TMX1, TMX2, TNFAIP1, TNFRSF10D, TNFRSF12A, TNFRSF1A, TNKS2, TNS4, TOM1, TOM1L2, TOMM20, TOMM7, TOP2A, TOPORS, TOR3A, TOR4A, TP53, TPD52, TPGS2, TPM1, TPT1, TRABD, TRAF2, TRAF3, TRAF5, TRAPPC1, TRAPPC12, TRAPPC4, TRERF1, TRIM14, TRIM16, TRIM27, TRIM28, TRIM32, TRIM47, TRIM5, TRIO, TRIP10, TRIP13, TRIT1, TRMT1, TRMT112, TRNAU1AP, TROAP, TRPC4AP, TRRAP, TSC2, TSEN34, TSPAN6, TSPYL1, TSTD2, TTC9C, TTF2, TTI1, TTK, TTLL12, TUBA1C, TUBA4A, TUBB, TUBB3, TUBB4A, TUBB4B, TUBB6, TUBGCP3, TUBGCP4, TUBGCP5, TUFT1, TWNK, TXN, TXNDC17, TXNIP, TXNL1, TXNRD1, TYMS, U2SURP, UACA, UAP1, UBA1, UBA3, UBA6, UBAC2, UBAP1, UBAP2L, UBASH3B, UBE2J2, UBE2L3, UBE2N, UBE2O, UBE2T, UBE2Z, UBE3C, UBE4B, UBFD1, UBL7, UBQLN2, UBR1, UBR4, UBTF, UBXN1, UBXN6, UBXN7, UCHL5, UCK2, UCKL1, UFD1, UGT2B28, UGT8, UHMK1, UHRF2, UIMC1, UMPS, UNC13D, UNC45A, UQCRC2, URB1, URB2, USP11, USP13, USP14, USP22, USP24, USP5, USP7, USP9X, UTP4, UTP6, UXT, VAC14, VAMP7, VAMP8, VANGL1, VARS1, VASN, VAT1, VCL, VCP, VCPIP1, VDAC1, VDAC2, VDAC3, VIM, VPS13B, VPS18, VPS25, VPS26A, VPS26C, VPS28, VPS29, VPS33A, VPS35L, VPS45, VPS51, VPS52, VRK2, VTI1A, VTI1B, WAC, WDR1, WDR18, WDR36, WDR41, WDR43, WDR45, WDR6, WDR70, WDR74, WDR75, WDR76, WDR77, WDR81, WDR82, WHR1, WIPI2, WLS, WNT5A, WRAP53, WRNIP1, WTAP, XAB2, XBP1, XPO1, XPO5, XPOT, XRCC5, XRCC6, XXYLT1, YARS1, YBX1, YIF1A, YIPF3, YIPF4, YTHDF2, YWHAB, YWHAE, YWHAG, YWHAQ, YWHAZ, ZBTB33, ZBTB38, ZER1, ZFTRAF1, ZFYVE16, ZFYVE28, ZMIZ1, ZMPSTE24, ZMYM3, ZMYM5, ZNF281, ZNF33B, ZNF451, ZNHIT2, ZNHIT6, ZSWIM9, ZUP1, ZWINT
